Paper: PMC4520737
Source: Rummagene, which extracts columns of genes from supplementary tables. Genes are given as human symbols even where the study used another organism, and not in the table's order.

Column: NIHMS701893-supplement-2.pdf-3-Gene
Caption: additional family from Sardinia, Italy (IT), with the homozygous mutation c.1018C>T, p.Arg340Cys (Fig. 1, **Supplementary Fig. 1**)
Genes (11): IMMT CCDC180 HSPA5 SLC25A46 TXN HSPA9 CASP14 PRSS3 HSPD1 ACTB ALB
